Paper: PMC12713097
Gene lists read by software from the paper's tables and supplementary files (Rummagene). Names were converted to human gene symbols, whatever the organism studied; row order is not kept.

Column: ADVS-12-e09769-s001.docx-0-Gene
Genes (5): ARL3, BCL2, BCL2L1, ESR1, USP10
